Paper: PMC11677965
Gene lists read by software from the paper's tables and supplementary files (Rummagene). Names were converted to human gene symbols, whatever the organism studied; row order is not kept.

Column: ijms-25-13285.nxml-Table_1-Gene
Genes (41): VCAM1, ANXA2, SEMA7A, ANXA5, IGFBP2, CSPG4, LDHA, C3, THBS1, TGFB1, CFH, ITGB1, LAMA4, IGFBP6, CD109, GPI, GAS6, LTBP2, LTBP1, LASP1, IGFBP5, LDHB, ANXA1, VIM, MMP15, ISLR, PRKCSH, IGFBP7, SPARC, CSF1, TIMP2, CLEC11A, ATP5F1B, SERPINC1, B2M, C4A, AEBP1, PXDN, THBS2, ANXA6, ALCAM

Column: ijms-25-13285.nxml-Table_2-Gene
Genes (17): CTSB, THBS1, PDIA3, HSPG2, COL18A1, LOXL2, FN1, TSSK4, COL3A1, YIPF3, STMN1, BGN, CALM3, SUMO3, ACTB, VCAM1, RNH1
